Paper: PMC8927827
Gene lists read by software from the paper's tables and supplementary files (Rummagene). Names were converted to human gene symbols, whatever the organism studied; row order is not kept.

Column: main.nxml--Proteins
Caption: the phosphorylation site changes in the CpG challenged versus control animals are shown in **Table 5**  Summary table of key signaling differences in the modern broilers’ d 15 cecal tonsil and the ACRB birds’ d 15 cecal tonsil4E-BP1AKT1AMPK subunit alpha 1APMK subunit alpha 2ERK2FYNGRB2GSK3BITKJNK1JunmTORNFAT1NFAT2NFKB1PIK3CDp70S6KSOS1TIRAPTSC2ZAP70
Genes (15): AKT1 FYN GRB2 GSK3B ITK MAPK1 MAPK8 NFATC1 NFATC2 NFKB1 PIK3CD SOS1 TIRAP TSC2 ZAP70

Column: mmc1.docx-1-TLR_Signaling_Pathway
Genes (33): AKT1 AKT3 CASP8 CHUK FOS IFNAR1 IKBKE JUN MAP2K1 MAP2K2 MAP2K3 MAP2K4 MAP3K7 MAP3K8 MAPK1 MAPK14 MAPK8 NFKB1 NFKBIA PIK3CB PIK3CD PIK3R1 PIK3R2 STAT1 TAB1 TBK1 TIRAP TLR3 TLR5 TLR7 TLR8 TOLLIP TRAF6

Column: mmc1.docx-2-T_Cell_Receptor_Signaling_Pathway
Genes (41): AKT1 AKT3 BCL10 CARD11 CD28 CHUK FOS FYN GRB2 GSK3B HRAS ITK JUN LCK MAP2K1 MAP2K2 MAP3K14 MAP3K7 MAP3K8 MAPK1 MAPK14 NFATC1 NFATC2 NFATC3 NFKB1 NFKBIA PAK1 PAK2 PAK4 PDPK1 PIK3CB PIK3CD PIK3R1 PIK3R2 PLCG1 PRKCQ PTPRC RAF1 RHOA SOS1 ZAP70
